Paper: PMC4228968
Gene lists read by software from the paper's tables and supplementary files (Rummagene). Names were converted to human gene symbols, whatever the organism studied; row order is not kept.

Column: v1.xml-Table_2-Isoform
Genes (10): UGT1A1, UGT1A10, UGT1A3, UGT1A6, UGT1A7, UGT1A8, UGT1A9, UGT2B15, UGT2B17, UGT2B7
